Paper: PMC6962646 (part 15 of 15)
Source: Rummagene, which extracts columns of genes from supplementary tables. Genes are given as human symbols even where the study used another organism, and not in the table's order.

Column: mmc2.xlsx-StemCell_Genesets_2018-Unnamed_926
Caption: (Figure S6C). Direct, pairwise comparison of gene set enrichment analysis (Schwarzer et al., 2017) (**Table S3**)  Table S3. Gene Sets for Gene Set Enrichment Analysis
Genes (5): GAD2, MRPS30, PIP5K1B, SOX14, TBL1XR1

Column: mmc2.xlsx-StemCell_Genesets_2018-Unnamed_927
Caption: (Figure S6C). Direct, pairwise comparison of gene set enrichment analysis (Schwarzer et al., 2017) (**Table S3**)  Table S3. Gene Sets for Gene Set Enrichment Analysis
Genes (5): ADGRL3, GBA1, GRIK3, HOXC13, SLC2A13

Column: mmc2.xlsx-StemCell_Genesets_2018-Unnamed_928
Caption: (Figure S6C). Direct, pairwise comparison of gene set enrichment analysis (Schwarzer et al., 2017) (**Table S3**)  Table S3. Gene Sets for Gene Set Enrichment Analysis
Genes (5): B4GALNT1, FOXF1, SRPX2, ULBP1, YWHAH

Column: mmc2.xlsx-StemCell_Genesets_2018-Unnamed_929
Caption: (Figure S6C). Direct, pairwise comparison of gene set enrichment analysis (Schwarzer et al., 2017) (**Table S3**)  Table S3. Gene Sets for Gene Set Enrichment Analysis
Genes (5): CACNA1G, HAND2, PPIF, RIPK3, SSRP1

Column: mmc2.xlsx-StemCell_Genesets_2018-Unnamed_930
Caption: (Figure S6C). Direct, pairwise comparison of gene set enrichment analysis (Schwarzer et al., 2017) (**Table S3**)  Table S3. Gene Sets for Gene Set Enrichment Analysis
Genes (5): COX6B2, HOXA4, NARS2, OXCT1, RAB9B

Column: mmc2.xlsx-StemCell_Genesets_2018-Unnamed_931
Caption: (Figure S6C). Direct, pairwise comparison of gene set enrichment analysis (Schwarzer et al., 2017) (**Table S3**)  Table S3. Gene Sets for Gene Set Enrichment Analysis
Genes (5): BLCAP, DGKI, HOXB6, HS3ST4, SEMA5A

Column: mmc2.xlsx-StemCell_Genesets_2018-Unnamed_932
Caption: (Figure S6C). Direct, pairwise comparison of gene set enrichment analysis (Schwarzer et al., 2017) (**Table S3**)  Table S3. Gene Sets for Gene Set Enrichment Analysis
Genes (5): ALDH1L1, CETN3, FGF9, IKZF3, PCDH7

Column: mmc2.xlsx-StemCell_Genesets_2018-Unnamed_933
Caption: (Figure S6C). Direct, pairwise comparison of gene set enrichment analysis (Schwarzer et al., 2017) (**Table S3**)  Table S3. Gene Sets for Gene Set Enrichment Analysis
Genes (5): CREB3L4, DRD5, MLKL, PPP1R13B, TRADD

Column: mmc2.xlsx-StemCell_Genesets_2018-Unnamed_934
Caption: (Figure S6C). Direct, pairwise comparison of gene set enrichment analysis (Schwarzer et al., 2017) (**Table S3**)  Table S3. Gene Sets for Gene Set Enrichment Analysis
Genes (5): CACNA1G, ENTPD7, IK, PIGZ, ZNF365

Column: mmc2.xlsx-StemCell_Genesets_2018-Unnamed_935
Caption: (Figure S6C). Direct, pairwise comparison of gene set enrichment analysis (Schwarzer et al., 2017) (**Table S3**)  Table S3. Gene Sets for Gene Set Enrichment Analysis
Genes (5): AQP3, JMJD1C, MRPL1, SLC6A3, SYNE1

Column: mmc2.xlsx-StemCell_Genesets_2018-Unnamed_937
Caption: (Figure S6C). Direct, pairwise comparison of gene set enrichment analysis (Schwarzer et al., 2017) (**Table S3**)  Table S3. Gene Sets for Gene Set Enrichment Analysis
Genes (5): ANGPTL4, FAM43B, FAM78A, HS3ST3B1, MESP1

Column: mmc2.xlsx-StemCell_Genesets_2018-Unnamed_938
Caption: (Figure S6C). Direct, pairwise comparison of gene set enrichment analysis (Schwarzer et al., 2017) (**Table S3**)  Table S3. Gene Sets for Gene Set Enrichment Analysis
Genes (5): AATF, ETS2, NUDT1, PODN, STXBP6

Column: mmc2.xlsx-StemCell_Genesets_2018-Unnamed_939
Caption: (Figure S6C). Direct, pairwise comparison of gene set enrichment analysis (Schwarzer et al., 2017) (**Table S3**)  Table S3. Gene Sets for Gene Set Enrichment Analysis
Genes (5): CDKN3, DNMT3B, TMEM59L, TRH, ZFHX3

Column: mmc2.xlsx-StemCell_Genesets_2018-Unnamed_940
Caption: (Figure S6C). Direct, pairwise comparison of gene set enrichment analysis (Schwarzer et al., 2017) (**Table S3**)  Table S3. Gene Sets for Gene Set Enrichment Analysis
Genes (5): CUL4A, OSTC, SLC10A4, WNT6, ZNF644

Column: mmc2.xlsx-StemCell_Genesets_2018-Unnamed_941
Caption: (Figure S6C). Direct, pairwise comparison of gene set enrichment analysis (Schwarzer et al., 2017) (**Table S3**)  Table S3. Gene Sets for Gene Set Enrichment Analysis
Genes (5): CWH43, OTOP3, PAK6, PPIC, PSD2

Column: mmc2.xlsx-StemCell_Genesets_2018-Unnamed_942
Caption: (Figure S6C). Direct, pairwise comparison of gene set enrichment analysis (Schwarzer et al., 2017) (**Table S3**)  Table S3. Gene Sets for Gene Set Enrichment Analysis
Genes (5): LBX1, NRGN, SMYD3, TBXAS1, TLX1

Column: mmc2.xlsx-StemCell_Genesets_2018-Unnamed_943
Caption: (Figure S6C). Direct, pairwise comparison of gene set enrichment analysis (Schwarzer et al., 2017) (**Table S3**)  Table S3. Gene Sets for Gene Set Enrichment Analysis
Genes (5): ATOH1, ECEL1, FOXQ1, KLF4, PMF1

Column: mmc2.xlsx-StemCell_Genesets_2018-Unnamed_944
Caption: (Figure S6C). Direct, pairwise comparison of gene set enrichment analysis (Schwarzer et al., 2017) (**Table S3**)  Table S3. Gene Sets for Gene Set Enrichment Analysis
Genes (5): AMOT, APBB2, SIX6, STK32B, USP36

Column: mmc2.xlsx-StemCell_Genesets_2018-Unnamed_945
Caption: (Figure S6C). Direct, pairwise comparison of gene set enrichment analysis (Schwarzer et al., 2017) (**Table S3**)  Table S3. Gene Sets for Gene Set Enrichment Analysis
Genes (5): DIO3, FIS1, KCND3, SEC22C, TUBA8

Column: mmc2.xlsx-StemCell_Genesets_2018-Unnamed_947
Caption: (Figure S6C). Direct, pairwise comparison of gene set enrichment analysis (Schwarzer et al., 2017) (**Table S3**)  Table S3. Gene Sets for Gene Set Enrichment Analysis
Genes (5): ACBD5, GINS2, GIPC2, HOXA6, PLPPR1

Column: mmc2.xlsx-StemCell_Genesets_2018-Unnamed_948
Caption: (Figure S6C). Direct, pairwise comparison of gene set enrichment analysis (Schwarzer et al., 2017) (**Table S3**)  Table S3. Gene Sets for Gene Set Enrichment Analysis
Genes (5): FIBP, NFIX, PRICKLE1, RGL1, ROBO3

Column: mmc2.xlsx-StemCell_Genesets_2018-Unnamed_949
Caption: (Figure S6C). Direct, pairwise comparison of gene set enrichment analysis (Schwarzer et al., 2017) (**Table S3**)  Table S3. Gene Sets for Gene Set Enrichment Analysis
Genes (5): CFAP184, NFE2L1, NRXN3, TMEM132E, TUBA4A

Column: mmc2.xlsx-StemCell_Genesets_2018-Unnamed_950
Caption: (Figure S6C). Direct, pairwise comparison of gene set enrichment analysis (Schwarzer et al., 2017) (**Table S3**)  Table S3. Gene Sets for Gene Set Enrichment Analysis
Genes (5): ALOX5, ATF3, INHBA, KIF20B, MGAT5B

Column: mmc2.xlsx-StemCell_Genesets_2018-Unnamed_951
Caption: (Figure S6C). Direct, pairwise comparison of gene set enrichment analysis (Schwarzer et al., 2017) (**Table S3**)  Table S3. Gene Sets for Gene Set Enrichment Analysis
Genes (5): COLEC12, GAS6, HLX, PSD2, RBM8A

Column: mmc2.xlsx-StemCell_Genesets_2018-Unnamed_953
Caption: (Figure S6C). Direct, pairwise comparison of gene set enrichment analysis (Schwarzer et al., 2017) (**Table S3**)  Table S3. Gene Sets for Gene Set Enrichment Analysis
Genes (5): JUN, MATN3, NBPF11, PGM5, TCOF1

Column: mmc2.xlsx-StemCell_Genesets_2018-Unnamed_954
Caption: (Figure S6C). Direct, pairwise comparison of gene set enrichment analysis (Schwarzer et al., 2017) (**Table S3**)  Table S3. Gene Sets for Gene Set Enrichment Analysis
Genes (5): CDKN2C, DESI1, FBN1, NLE1, PTPRU

Column: mmc2.xlsx-StemCell_Genesets_2018-Unnamed_955
Caption: (Figure S6C). Direct, pairwise comparison of gene set enrichment analysis (Schwarzer et al., 2017) (**Table S3**)  Table S3. Gene Sets for Gene Set Enrichment Analysis
Genes (5): AXIN2, CLSTN2, DCHS2, FLOT1, HS6ST3

Column: mmc2.xlsx-StemCell_Genesets_2018-Unnamed_956
Caption: (Figure S6C). Direct, pairwise comparison of gene set enrichment analysis (Schwarzer et al., 2017) (**Table S3**)  Table S3. Gene Sets for Gene Set Enrichment Analysis
Genes (5): ARPP19, LTK, SCUBE3, SIDT1, TMEM254

Column: mmc2.xlsx-StemCell_Genesets_2018-Unnamed_957
Caption: (Figure S6C). Direct, pairwise comparison of gene set enrichment analysis (Schwarzer et al., 2017) (**Table S3**)  Table S3. Gene Sets for Gene Set Enrichment Analysis
Genes (5): CYP2J2, H4C8, RIMS4, SECISBP2, WWTR1

Column: mmc2.xlsx-StemCell_Genesets_2018-Unnamed_958
Caption: (Figure S6C). Direct, pairwise comparison of gene set enrichment analysis (Schwarzer et al., 2017) (**Table S3**)  Table S3. Gene Sets for Gene Set Enrichment Analysis
Genes (5): ANKRD53, CAMK2B, CLEC4G, COL27A1, YOD1

Column: mmc2.xlsx-StemCell_Genesets_2018-Unnamed_959
Caption: (Figure S6C). Direct, pairwise comparison of gene set enrichment analysis (Schwarzer et al., 2017) (**Table S3**)  Table S3. Gene Sets for Gene Set Enrichment Analysis
Genes (5): GPAM, HOXC4, RIN3, SERPINB2, SLC1A2

Column: mmc2.xlsx-StemCell_Genesets_2018-Unnamed_960
Caption: (Figure S6C). Direct, pairwise comparison of gene set enrichment analysis (Schwarzer et al., 2017) (**Table S3**)  Table S3. Gene Sets for Gene Set Enrichment Analysis
Genes (5): ALX1, CDC25C, MAP3K5, SLC17A7, WFDC3

Column: mmc2.xlsx-StemCell_Genesets_2018-Unnamed_961
Caption: (Figure S6C). Direct, pairwise comparison of gene set enrichment analysis (Schwarzer et al., 2017) (**Table S3**)  Table S3. Gene Sets for Gene Set Enrichment Analysis
Genes (5): ECEL1, HHIP, KISS1R, L3MBTL1, SCARB2

Column: mmc2.xlsx-StemCell_Genesets_2018-Unnamed_962
Caption: (Figure S6C). Direct, pairwise comparison of gene set enrichment analysis (Schwarzer et al., 2017) (**Table S3**)  Table S3. Gene Sets for Gene Set Enrichment Analysis
Genes (5): METRNL, PPP1CC, SERTAD4, THBS2, ZNF436

Column: mmc2.xlsx-StemCell_Genesets_2018-Unnamed_963
Caption: (Figure S6C). Direct, pairwise comparison of gene set enrichment analysis (Schwarzer et al., 2017) (**Table S3**)  Table S3. Gene Sets for Gene Set Enrichment Analysis
Genes (5): EEF1D, MGLL, RASSF5, SIX2, SYT6

Column: mmc2.xlsx-StemCell_Genesets_2018-Unnamed_964
Caption: (Figure S6C). Direct, pairwise comparison of gene set enrichment analysis (Schwarzer et al., 2017) (**Table S3**)  Table S3. Gene Sets for Gene Set Enrichment Analysis
Genes (5): HOXA10, PLAGL1, PTHLH, RPS18, ZFHX3

Column: mmc2.xlsx-StemCell_Genesets_2018-Unnamed_965
Caption: (Figure S6C). Direct, pairwise comparison of gene set enrichment analysis (Schwarzer et al., 2017) (**Table S3**)  Table S3. Gene Sets for Gene Set Enrichment Analysis
Genes (5): GABPB2, PLEKHJ1, SORCS1, TENT5C, THBS1

Column: mmc2.xlsx-StemCell_Genesets_2018-Unnamed_966
Caption: (Figure S6C). Direct, pairwise comparison of gene set enrichment analysis (Schwarzer et al., 2017) (**Table S3**)  Table S3. Gene Sets for Gene Set Enrichment Analysis
Genes (5): ACOT2, CPT1C, LONRF3, NBPF11, ONECUT2

Column: mmc2.xlsx-StemCell_Genesets_2018-Unnamed_967
Caption: (Figure S6C). Direct, pairwise comparison of gene set enrichment analysis (Schwarzer et al., 2017) (**Table S3**)  Table S3. Gene Sets for Gene Set Enrichment Analysis
Genes (5): C12orf57, GPRC5C, KCNJ10, PTPRU, YRDC

Column: mmc2.xlsx-StemCell_Genesets_2018-Unnamed_968
Caption: (Figure S6C). Direct, pairwise comparison of gene set enrichment analysis (Schwarzer et al., 2017) (**Table S3**)  Table S3. Gene Sets for Gene Set Enrichment Analysis
Genes (5): DNAH2, GJD2, POU4F1, RUNX2, SCUBE3

Column: mmc2.xlsx-StemCell_Genesets_2018-Unnamed_969
Caption: (Figure S6C). Direct, pairwise comparison of gene set enrichment analysis (Schwarzer et al., 2017) (**Table S3**)  Table S3. Gene Sets for Gene Set Enrichment Analysis
Genes (5): CHRDL2, DCAF5, LZIC, NR4A3, WNT16

Column: mmc2.xlsx-StemCell_Genesets_2018-Unnamed_970
Caption: (Figure S6C). Direct, pairwise comparison of gene set enrichment analysis (Schwarzer et al., 2017) (**Table S3**)  Table S3. Gene Sets for Gene Set Enrichment Analysis
Genes (5): CCNB1, CNNM2, DLX3, HMGA2, LHX6

Column: mmc2.xlsx-StemCell_Genesets_2018-Unnamed_971
Caption: (Figure S6C). Direct, pairwise comparison of gene set enrichment analysis (Schwarzer et al., 2017) (**Table S3**)  Table S3. Gene Sets for Gene Set Enrichment Analysis
Genes (5): EPGN, FOXD3, FOXL2, LARP4B, NFIA

Column: mmc2.xlsx-StemCell_Genesets_2018-Unnamed_972
Caption: (Figure S6C). Direct, pairwise comparison of gene set enrichment analysis (Schwarzer et al., 2017) (**Table S3**)  Table S3. Gene Sets for Gene Set Enrichment Analysis
Genes (5): CHSY1, CRHR1, ESAM, FGFRL1, PRMT8

Column: mmc2.xlsx-StemCell_Genesets_2018-Unnamed_973
Caption: (Figure S6C). Direct, pairwise comparison of gene set enrichment analysis (Schwarzer et al., 2017) (**Table S3**)  Table S3. Gene Sets for Gene Set Enrichment Analysis
Genes (5): ASCL4, HOXC5, KIF1B, MAP7D2, SAE1

Column: mmc2.xlsx-StemCell_Genesets_2018-Unnamed_975
Caption: (Figure S6C). Direct, pairwise comparison of gene set enrichment analysis (Schwarzer et al., 2017) (**Table S3**)  Table S3. Gene Sets for Gene Set Enrichment Analysis
Genes (5): BRINP2, CFTR, NKX2-3, PHF20L1, THAP10

Column: mmc2.xlsx-StemCell_Genesets_2018-Unnamed_976
Caption: (Figure S6C). Direct, pairwise comparison of gene set enrichment analysis (Schwarzer et al., 2017) (**Table S3**)  Table S3. Gene Sets for Gene Set Enrichment Analysis
Genes (5): DMRT3, SLIT2, VSX2, XAF1, ZBED4

Column: mmc2.xlsx-StemCell_Genesets_2018-Unnamed_977
Caption: (Figure S6C). Direct, pairwise comparison of gene set enrichment analysis (Schwarzer et al., 2017) (**Table S3**)  Table S3. Gene Sets for Gene Set Enrichment Analysis
Genes (5): APBA1, BIRC3, DUOX1, TCF15, TMPO

Column: mmc2.xlsx-StemCell_Genesets_2018-Unnamed_978
Caption: (Figure S6C). Direct, pairwise comparison of gene set enrichment analysis (Schwarzer et al., 2017) (**Table S3**)  Table S3. Gene Sets for Gene Set Enrichment Analysis
Genes (5): CDH7, FAM241A, KCNK12, POFUT4, SIM2

Column: mmc2.xlsx-StemCell_Genesets_2018-Unnamed_979
Caption: (Figure S6C). Direct, pairwise comparison of gene set enrichment analysis (Schwarzer et al., 2017) (**Table S3**)  Table S3. Gene Sets for Gene Set Enrichment Analysis
Genes (5): GPR12, PCDH17, SSTR1, STT3B, TROAP

Column: mmc2.xlsx-StemCell_Genesets_2018-Unnamed_980
Caption: (Figure S6C). Direct, pairwise comparison of gene set enrichment analysis (Schwarzer et al., 2017) (**Table S3**)  Table S3. Gene Sets for Gene Set Enrichment Analysis
Genes (5): CIART, GNAZ, SHH, SHMT1, TBXT

Column: mmc2.xlsx-StemCell_Genesets_2018-Unnamed_981
Caption: (Figure S6C). Direct, pairwise comparison of gene set enrichment analysis (Schwarzer et al., 2017) (**Table S3**)  Table S3. Gene Sets for Gene Set Enrichment Analysis
Genes (5): ABL2, NEURL1, RBBP7, TBP, TMOD2

Column: mmc2.xlsx-StemCell_Genesets_2018-Unnamed_982
Caption: (Figure S6C). Direct, pairwise comparison of gene set enrichment analysis (Schwarzer et al., 2017) (**Table S3**)  Table S3. Gene Sets for Gene Set Enrichment Analysis
Genes (5): HSPA4L, MIA3, PAX2, RRM2B, SIM2

Column: mmc2.xlsx-StemCell_Genesets_2018-Unnamed_983
Caption: (Figure S6C). Direct, pairwise comparison of gene set enrichment analysis (Schwarzer et al., 2017) (**Table S3**)  Table S3. Gene Sets for Gene Set Enrichment Analysis
Genes (5): BMAL1, GALNT10, GGA2, SLC4A4, TMEM88

Column: mmc2.xlsx-StemCell_Genesets_2018-Unnamed_985
Caption: (Figure S6C). Direct, pairwise comparison of gene set enrichment analysis (Schwarzer et al., 2017) (**Table S3**)  Table S3. Gene Sets for Gene Set Enrichment Analysis
Genes (5): CBLN4, KHK, RSPO1, SEMA7A, ZEB2

Column: mmc2.xlsx-StemCell_Genesets_2018-Unnamed_987
Caption: (Figure S6C). Direct, pairwise comparison of gene set enrichment analysis (Schwarzer et al., 2017) (**Table S3**)  Table S3. Gene Sets for Gene Set Enrichment Analysis
Genes (5): DTNB, E2F2, HPSE2, NOG, PEA15

Column: mmc2.xlsx-StemCell_Genesets_2018-Unnamed_988
Caption: (Figure S6C). Direct, pairwise comparison of gene set enrichment analysis (Schwarzer et al., 2017) (**Table S3**)  Table S3. Gene Sets for Gene Set Enrichment Analysis
Genes (5): ANKRD13C, CPED1, HIC1, PSRC1, SOX9

Column: mmc2.xlsx-StemCell_Genesets_2018-Unnamed_989
Caption: (Figure S6C). Direct, pairwise comparison of gene set enrichment analysis (Schwarzer et al., 2017) (**Table S3**)  Table S3. Gene Sets for Gene Set Enrichment Analysis
Genes (5): CEP97, COL25A1, MAT2B, PDX1, TMEM163

Column: mmc2.xlsx-StemCell_Genesets_2018-Unnamed_990
Caption: (Figure S6C). Direct, pairwise comparison of gene set enrichment analysis (Schwarzer et al., 2017) (**Table S3**)  Table S3. Gene Sets for Gene Set Enrichment Analysis
Genes (5): ABCA5, DKK1, TCEA3, TSN, ZNF335

Column: mmc2.xlsx-StemCell_Genesets_2018-Unnamed_991
Caption: (Figure S6C). Direct, pairwise comparison of gene set enrichment analysis (Schwarzer et al., 2017) (**Table S3**)  Table S3. Gene Sets for Gene Set Enrichment Analysis
Genes (5): ANKRD18A, BPNT2, FLRT2, IRF2, RIMKLA

Column: mmc2.xlsx-StemCell_Genesets_2018-Unnamed_992
Caption: (Figure S6C). Direct, pairwise comparison of gene set enrichment analysis (Schwarzer et al., 2017) (**Table S3**)  Table S3. Gene Sets for Gene Set Enrichment Analysis
Genes (5): ARHGEF39, CDC42EP3, HEY1, ST8SIA5, STC2

Column: mmc2.xlsx-StemCell_Genesets_2018-Unnamed_993
Caption: (Figure S6C). Direct, pairwise comparison of gene set enrichment analysis (Schwarzer et al., 2017) (**Table S3**)  Table S3. Gene Sets for Gene Set Enrichment Analysis
Genes (5): CHST7, HNF1B, HOXA4, OTUD6B, PURB

Column: mmc2.xlsx-StemCell_Genesets_2018-Unnamed_994
Caption: (Figure S6C). Direct, pairwise comparison of gene set enrichment analysis (Schwarzer et al., 2017) (**Table S3**)  Table S3. Gene Sets for Gene Set Enrichment Analysis
Genes (5): CLCN5, KCNK4, LRRC8A, TCEAL1, ZWILCH

Column: mmc2.xlsx-StemCell_Genesets_2018-Unnamed_995
Caption: (Figure S6C). Direct, pairwise comparison of gene set enrichment analysis (Schwarzer et al., 2017) (**Table S3**)  Table S3. Gene Sets for Gene Set Enrichment Analysis
Genes (5): KCNK12, LIN9, TET2, TMEM41B, USP3

Column: mmc2.xlsx-StemCell_Genesets_2018-Unnamed_997
Caption: (Figure S6C). Direct, pairwise comparison of gene set enrichment analysis (Schwarzer et al., 2017) (**Table S3**)  Table S3. Gene Sets for Gene Set Enrichment Analysis
Genes (5): FAM24B, FGF10, NUP88, PCSK2, RGS4

Column: mmc2.xlsx-StemCell_Genesets_2018-Unnamed_999
Caption: (Figure S6C). Direct, pairwise comparison of gene set enrichment analysis (Schwarzer et al., 2017) (**Table S3**)  Table S3. Gene Sets for Gene Set Enrichment Analysis
Genes (5): DMRT3, ELF4, GMPR, PABIR2, ULBP2

Column: mmc2.xlsx-StemCell_Genesets_2018-Unnamed_1000
Caption: (Figure S6C). Direct, pairwise comparison of gene set enrichment analysis (Schwarzer et al., 2017) (**Table S3**)  Table S3. Gene Sets for Gene Set Enrichment Analysis
Genes (5): ADAMTS15, FZD2, MEIS1, OIP5, TNFAIP3

Column: mmc2.xlsx-StemCell_Genesets_2018-Unnamed_1001
Caption: (Figure S6C). Direct, pairwise comparison of gene set enrichment analysis (Schwarzer et al., 2017) (**Table S3**)  Table S3. Gene Sets for Gene Set Enrichment Analysis
Genes (5): KY, MAN1C1, PSMB4, PTPRR, ZFYVE28

Column: mmc2.xlsx-StemCell_Genesets_2018-Unnamed_1003
Caption: (Figure S6C). Direct, pairwise comparison of gene set enrichment analysis (Schwarzer et al., 2017) (**Table S3**)  Table S3. Gene Sets for Gene Set Enrichment Analysis
Genes (5): ALDH3A2, H3C6, PHLDB1, PRMT2IP, SYT7

Column: mmc2.xlsx-StemCell_Genesets_2018-Unnamed_1004
Caption: (Figure S6C). Direct, pairwise comparison of gene set enrichment analysis (Schwarzer et al., 2017) (**Table S3**)  Table S3. Gene Sets for Gene Set Enrichment Analysis
Genes (5): AHR, CENPH, KCNS2, LGMN, ONECUT2

Column: mmc2.xlsx-StemCell_Genesets_2018-Unnamed_1005
Caption: (Figure S6C). Direct, pairwise comparison of gene set enrichment analysis (Schwarzer et al., 2017) (**Table S3**)  Table S3. Gene Sets for Gene Set Enrichment Analysis
Genes (5): DIS3L, LDHA, PITX3, SOX14, STMN2

Column: mmc2.xlsx-StemCell_Genesets_2018-Unnamed_1006
Caption: (Figure S6C). Direct, pairwise comparison of gene set enrichment analysis (Schwarzer et al., 2017) (**Table S3**)  Table S3. Gene Sets for Gene Set Enrichment Analysis
Genes (5): ALOX15, BNC1, DRD5, NR2F2, SLC7A1

Column: mmc2.xlsx-StemCell_Genesets_2018-Unnamed_1007
Caption: (Figure S6C). Direct, pairwise comparison of gene set enrichment analysis (Schwarzer et al., 2017) (**Table S3**)  Table S3. Gene Sets for Gene Set Enrichment Analysis
Genes (5): BMI1, EFCAB11, FOXE1, P4HA2, STC2

Column: mmc2.xlsx-StemCell_Genesets_2018-Unnamed_1008
Caption: (Figure S6C). Direct, pairwise comparison of gene set enrichment analysis (Schwarzer et al., 2017) (**Table S3**)  Table S3. Gene Sets for Gene Set Enrichment Analysis
Genes (5): GTSE1, HS3ST3B1, MKX, SHISAL2A, UST

Column: mmc2.xlsx-StemCell_Genesets_2018-Unnamed_1009
Caption: (Figure S6C). Direct, pairwise comparison of gene set enrichment analysis (Schwarzer et al., 2017) (**Table S3**)  Table S3. Gene Sets for Gene Set Enrichment Analysis
Genes (5): FBN2, GUCY2D, NINJ1, PITX3, TRA2A

Column: mmc2.xlsx-StemCell_Genesets_2018-Unnamed_1010
Caption: (Figure S6C). Direct, pairwise comparison of gene set enrichment analysis (Schwarzer et al., 2017) (**Table S3**)  Table S3. Gene Sets for Gene Set Enrichment Analysis
Genes (5): CMTM1, MAP3K3, NEUROG2, PCID2, TRIM36

Column: mmc2.xlsx-StemCell_Genesets_2018-Unnamed_1011
Caption: (Figure S6C). Direct, pairwise comparison of gene set enrichment analysis (Schwarzer et al., 2017) (**Table S3**)  Table S3. Gene Sets for Gene Set Enrichment Analysis
Genes (5): ARID5B, CMTM4, GABRA2, TRHDE, UNC5B

Column: mmc2.xlsx-StemCell_Genesets_2018-Unnamed_1012
Caption: (Figure S6C). Direct, pairwise comparison of gene set enrichment analysis (Schwarzer et al., 2017) (**Table S3**)  Table S3. Gene Sets for Gene Set Enrichment Analysis
Genes (5): ASB2, CALCR, CNTNAP5, LGR5, OPA1

Column: mmc2.xlsx-StemCell_Genesets_2018-Unnamed_1013
Caption: (Figure S6C). Direct, pairwise comparison of gene set enrichment analysis (Schwarzer et al., 2017) (**Table S3**)  Table S3. Gene Sets for Gene Set Enrichment Analysis
Genes (5): DACH2, LAMP5, MAGOHB, PPP1CB, SIX1

Column: mmc2.xlsx-StemCell_Genesets_2018-Unnamed_1014
Caption: (Figure S6C). Direct, pairwise comparison of gene set enrichment analysis (Schwarzer et al., 2017) (**Table S3**)  Table S3. Gene Sets for Gene Set Enrichment Analysis
Genes (5): ANKRD9, C1orf56, DLX5, GSTM3, LGALS3

Column: mmc2.xlsx-StemCell_Genesets_2018-Unnamed_1015
Caption: (Figure S6C). Direct, pairwise comparison of gene set enrichment analysis (Schwarzer et al., 2017) (**Table S3**)  Table S3. Gene Sets for Gene Set Enrichment Analysis
Genes (5): CDC7, RNF128, TPX2, WDR41, WNT16

Column: mmc2.xlsx-StemCell_Genesets_2018-Unnamed_1017
Caption: (Figure S6C). Direct, pairwise comparison of gene set enrichment analysis (Schwarzer et al., 2017) (**Table S3**)  Table S3. Gene Sets for Gene Set Enrichment Analysis
Genes (5): C2CD4A, CAST, FBLN7, NKX2-8, THADA

Column: mmc2.xlsx-StemCell_Genesets_2018-Unnamed_1018
Caption: (Figure S6C). Direct, pairwise comparison of gene set enrichment analysis (Schwarzer et al., 2017) (**Table S3**)  Table S3. Gene Sets for Gene Set Enrichment Analysis
Genes (5): ADAMTS18, FADS1, HOXD3, TRIM47, TTPA

Column: mmc2.xlsx-StemCell_Genesets_2018-Unnamed_1019
Caption: (Figure S6C). Direct, pairwise comparison of gene set enrichment analysis (Schwarzer et al., 2017) (**Table S3**)  Table S3. Gene Sets for Gene Set Enrichment Analysis
Genes (5): CDX1, GPX1, HMGB2, KLF4, RNF128

Column: mmc2.xlsx-StemCell_Genesets_2018-Unnamed_1020
Caption: (Figure S6C). Direct, pairwise comparison of gene set enrichment analysis (Schwarzer et al., 2017) (**Table S3**)  Table S3. Gene Sets for Gene Set Enrichment Analysis
Genes (5): AQP5, CKS1B, DDAH1, MLLT3, TMEM109

Column: mmc2.xlsx-StemCell_Genesets_2018-Unnamed_1021
Caption: (Figure S6C). Direct, pairwise comparison of gene set enrichment analysis (Schwarzer et al., 2017) (**Table S3**)  Table S3. Gene Sets for Gene Set Enrichment Analysis
Genes (5): AKIRIN2, BARX2, CLCN5, H2AZ2, VSX1

Column: mmc2.xlsx-StemCell_Genesets_2018-Unnamed_1022
Caption: (Figure S6C). Direct, pairwise comparison of gene set enrichment analysis (Schwarzer et al., 2017) (**Table S3**)  Table S3. Gene Sets for Gene Set Enrichment Analysis
Genes (5): ANK1, CDX2, COMP, RPL39L, SLC30A3

Column: mmc2.xlsx-StemCell_Genesets_2018-Unnamed_1023
Caption: (Figure S6C). Direct, pairwise comparison of gene set enrichment analysis (Schwarzer et al., 2017) (**Table S3**)  Table S3. Gene Sets for Gene Set Enrichment Analysis
Genes (5): DENND3, FAM163A, GJB2, HEY1, MYBL1

Column: mmc2.xlsx-StemCell_Genesets_2018-Unnamed_1024
Caption: (Figure S6C). Direct, pairwise comparison of gene set enrichment analysis (Schwarzer et al., 2017) (**Table S3**)  Table S3. Gene Sets for Gene Set Enrichment Analysis
Genes (5): CNPY4, COLEC12, LRCH2, SLC35D3, TPI1

Column: mmc2.xlsx-StemCell_Genesets_2018-Unnamed_1025
Caption: (Figure S6C). Direct, pairwise comparison of gene set enrichment analysis (Schwarzer et al., 2017) (**Table S3**)  Table S3. Gene Sets for Gene Set Enrichment Analysis
Genes (5): CCL26, ROBO3, SLC1A2, ZNF493, ZNF517
